Gene lists read by software from the paper's tables and supplementary files (Rummagene). Names were converted to human gene symbols, whatever the organism studied; row order is not kept.

Genes (7): CXCL10 CXCL9 IL10 IL13 IL17A IL4 IL5
Column: 11_2017_Article_1049.nxml--Unnamed_0
Caption: IL-4, IL-5 and IL-13 in comparison to OVA-sensitized wild-type mice (p ≤ 0.05) (Table **2**)  Quantification of the mRNA for IL-1β, IL-4, IL-5, IL-10, IL-13, IL-17, TGF-1β, CXCL9 and CXCL10 in the OVA-sensitized skin sites in wild-type (WT), Fas (−) and FasL (−) miceIL-1βIL-4IL-5IL-10IL-13IL-17TGF-1βCXCL9CXCL10

Paper: PMC5501908
